Paper: PMC9464399 (part 4 of 5)
Gene lists read by software from the paper's tables and supplementary files (Rummagene). Names were converted to human gene symbols, whatever the organism studied; row order is not kept.

Column: 12872_2022_2841_MOESM3_ESM.xlsx-all_genes-28_d_vs_sham_down; 12872_2022_2841_MOESM3_ESM.xlsx-IA_28d_vs_sham_down-symbol
Genes (1770): A4GALT, AAMDC, AANAT, AARS2, ABCA12, ABCB9, ABCF3, ABCG4, ABHD11, ABHD18, ABLIM1, ABLIM2, ABLIM3, ABTB2, ACAA1, ACAA2, ACACB, ACAD10, ACAD11, ACAD8, ACAD9, ACADM, ACADS, ACADSB, ACADVL, ACER2, ACO2, ACOT11, ACOT13, ACOT2, ACOX2, ACP6, ACSL1, ACSL6, ACSM3, ACSM5, ACSS1, ACSS2, ACSS3, ACTC1, ACTN2, ACTR3B, ACTRT3, ACYP2, ADA, ADAM15, ADAMTSL5, ADCK1, ADCK5, ADGRG1, ADGRV1, ADHFE1, ADRA2B, ADRB1, ADSS1, AFDN, AFG3L2, AGRP, AIF1L, AIFM1, AIFM2, AIG1, AIMP2, AIP, AJAP1, AK1, AK3, AK4, AKAP1, AKR1B1, ALAD, ALAS1, ALAS2, ALDH1L1, ALDH4A1, ALDH5A1, ALDH6A1, ALDOA, ALDOC, ALKBH7, ALPK2, ALPL, ALS2CL, AMIGO1, AMPH, AMT, AMZ2, ANAPC11, ANAPC16, ANK1, ANK3, ANKRD2, ANKRD23, ANKRD39, ANO7, ANTKMT, ANXA11, AOPEP, APOA1, APOBEC2, APOD, APOLD1, APOM, APOO, APOOL, APRT, AQP3, AQP7, ARAF, ARHGAP40, ARHGEF15, ARIH2, ARK2C, ARL6IP4, ARMH3, ART1, ART3, ART5, AS3MT, ASB10, ASB12, ASB14, ASB15, ASB16, ASB2, ASB4, ASB5, ASB8, ASB9, ATG4D, ATP1A3, ATP23, ATP2A2, ATP2B3, ATP4B, ATP5F1A, ATP5F1B, ATP5F1C, ATP5F1E, ATP5IF1, ATP5MC1, ATP5MC2, ATP5ME, ATP5MG, ATP5MJ, ATP5PF, ATP6V1E1, ATP8A2, ATPAF2, AUH, AURKAIP1, AVPR2, B3GNT8, B4GAT1, BABAM2, BAG3, BCAM, BCAN, BCAR3, BCAS1, BCAT2, BCHE, BCKDHB, BCKDK, BCL11A, BCL2L13, BCL7A, BCL7B, BCO2, BDH1, BEX1, BEX2, BEX4, BLCAP, BLOC1S1, BLVRB, BMP7, BNIP3, BOLA1, BOLA3, BPNT1, BRI3, BSG, BZW2, C1QBP, CA14, CA2, CA8, CABLES2, CACNA1C, CACNA1G, CACNA2D3, CACNB2, CADM4, CADPS, CALCOCO2, CAMK2A, CAMK2B, CAMK2D, CAMTA1, CAND2, CARD10, CARNS1, CARS1, CARS2, CASKIN2, CASP6, CASQ2, CASZ1, CAT, CAV3, CBR3, CBR4, CBX7, CCDC127, CCDC181, CCDC69, CCDC85A, CCDC85C, CCL13, CCM2L, CCNB1IP1, CCNJL, CD164L2, CD1D, CD209, CD300LG, CD320, CD36, CD38, CD79B, CD82, CDC20, CDC34, CDH22, CDH26, CDH4, CDIP1, CDIPT, CDK16, CDK18, CDKN1C, CDKN2D, CDKN3, CDNF, CEBPZOS, CEP85, CERS4, CETP, CFAP20, CFHR5, CFL2, CGB8, CHCHD1, CHCHD10, CHCHD2, CHCHD3, CHCHD5, CHCHD6, CHCHD7, CHGB, CHMP7, CHN1, CHPT1, CHRNA1, CIAO2B, CIAPIN1, CIART, CIB2, CIMAP3, CIMIP2C, CINP, CIPC, CKB, CKM, CKMT2, CLCN4, CLDN10, CLDND2, CLEC1A, CLEC4G, CLIC5, CLN3, CLPP, CLSTN2, CLTB, CLUH, CLYBL, CMC1, CMPK2, CMSS1, CMTM8, CNDP2, CNNM4, COA1, COA3, COA4, COA6, COBL, COCH, COL11A2, COL20A1, COL28A1, COL9A1, COMMD1, COMMD7, COMTD1, COPS5, COPS6, COQ10A, COQ2, COQ3, COQ4, COQ5, COQ6, COQ8A, COQ9, CORIN, CORO6, COX10, COX14, COX17, COX18, COX19, COX20, COX4I1, COX4I2, COX5A, COX6A2, COX6B1, COX7A1, COX7A2L, COX7B, COXFA4, CPAMD8, CPEB3, CPLX1, CPN2, CPNE6, CPT1B, CPT2, CPTP, CRADD, CRAT, CRB1, CREB3L3, CRHR2, CRIP2, CROT, CRY2, CRYAB, CRYL1, CS, CSMD1, CSNK2B, CSRP3, CST5, CTF1, CUEDC2, CUL4A, CUL5, CWC15, CX3CL1, CYB561, CYC1, CYCS, CYSTM1, CYYR1, D2HGDH, DAB1, DAP3, DAPK2, DAXX, DBNDD2, DBP, DCAF11, DCAF6, DCAF8, DCTN3, DCXR, DDO, DDT, DECR1, DECR2, DEFB1, DELE1, DES, DGCR6, DGLUCY, DHPS, DHRS1, DHRS11, DHRS3, DHRS4L2, DHRS7, DHRS7C, DIPK1B, DIPK1C, DIPK2B, DISP1, DLAT, DLD, DLST, DMAC2, DMAC2L, DMPK, DMTN, DNAJA3, DNAJA4, DNAJB5, DNAJC11, DNAJC19, DNAJC27, DNAJC30, DNAJC4, DNPEP, DOCK6, DOK5, DOK7, DONSON, DPCD, DPF3, DRC4, DSC1, DSC2, DSG2, DTNA, DTNBP1, DUSP26, DUSP28, DVL1, DYNLL2, DYNLRB2, DYRK1B, ECH1, ECHDC2, ECHDC3, ECHS1, ECI1, ECI2, ECSIT, ECT2L, EDARADD, EDNRB, EEF1A2, EEPD1, EFCAB7, EFNA1, EFNA5, EGFL7, EGFLAM, EGLN1, EGLN3, EHHADH, EIF1, EIF1B, EIF2B3, EIF4EBP1, ELAPOR2, ELOB, ELOC, ELP1, EMC4, EMC6, EMG1, EMX1, ENDOG, ENGASE, ENO3, ENOSF1, ENPP5, ENTPD6, EPAS1, EPB41L5, EPHX2, EPN1, EPS8L3, ERBB4, ERI3, ESD, ESRRA, ESRRB, ESRRG, ETFA, ETFB, ETFDH, ETFRF1, EXOSC5, EXOSC8, EXTL1, EYA1, EZR, F11R, F3, FA2H, FABP4, FABP5, FAF1, FAM107A, FAM131A, FAM131C, FAM162A, FAM216A, FAM221A, FAM222A, FAM229B, FAM241B, FAM47E, FAM50B, FAM78A, FAM81A, FAM81B, FARS2, FASTK, FASTKD4, FASTKD5, FBRSL1, FBXL15, FBXO15, FBXO40, FDFT1, FDX1, FDX2, FDXR, FECH, FER1L6, FGF12, FGF16, FH, FHIP1A, FHIT, FHL2, FHOD3, FIS1, FITM1, FITM2, FLACC1, FLAD1, FLII, FLNC, FLOT1, FLT1, FLYWCH2, FMO2, FN3K, FNDC5, FOXO4, FOXRED1, FPGT, FRMD1, FRMD3, FRMD5, FRMPD1, FSD2, FSIP1, FUNDC1, FXN, FXR2, FXYD1, FYB2, G0S2, GABARAPL1, GABARAPL2, GABRB1, GADD45GIP1, GAL3ST3, GALC, GALNT17, GAMT, GAPDH, GATB, GATD3, GATM, GBA2, GCAT, GCDH, GCNT2, GCSH, GDAP1L1, GDE1, GDPGP1, GFM1, GFM2, GFPT2, GHITM, GHRL, GINS3, GK, GLRB, GLRX5, GLUL, GMPR, GNG7, GNMT, GNPAT, GOLGA7B, GOT1, GOT2, GPAT3, GPC3, GPCPD1, GPD1L, GPER1, GPI, GPIHBP1, GPRC5B, GPRC5C, GPT, GPT2, GPX4, GRAMD1B, GRAMD4, GRB14, GREB1, GREB1L, GRHPR, GRIN2A, GRIN2C, GRIP2, GRPEL1, GRSF1, GRTP1, GSR, GSTK1, GSTM3, GSTO1, GSTO2, GSTT2B, GTF3C5, GUCD1, GUCY2C, GYG1, GYS1, H2AJ, H3C4, HACD1, HACL2, HADH, HADHA, HADHB, HAGH, HAGHL, HAND1, HAND2, HARS2, HAX1, HBA1, HBB, HCCS, HCN2, HCN4, HDAC11, HDDC2, HDHD5, HEBP2, HEMK2, HEXIM2, HEY1, HIBADH, HIF3A, HIGD1A, HIGD1B, HIGD2A, HINT1, HINT2, HJV, HLF, HMBS, HMCES, HMGCL, HMGN3, HOMER2, HP, HPN, HRAS, HRH2, HSD17B10, HSD17B8, HSDL2, HSF4, HSPA12B, HSPA1L, HSPA9, HSPB2, HSPB3, HSPB7, HSPB8, HSPBP1, HTR5A, HYAL1, HYKK, HYPK, IAH1, IBA57, ICAM2, ICAM4, IDH2, IDH3A, IDH3B, IDH3G, IFIT3, IFRD2, IGBP1, IGFALS, IGFBP6, IL11RA, IL20RB, IL22RA1, IMMP1L, IMMP2L, IMMT, IMP3, IMP4, IMPA2, INCA1, INKA2, INO80C, INPP5A, INPP5J, INSYN1, IPO13, IPPK, IRX2, IRX3, IRX4, IRX5, ISCA1, ISCA2, ISM1, ISOC1, ISYNA1, ITGA7, ITGB1BP1, ITGB1BP2, ITGB6, ITPRIP, IVNS1ABP, JMJD6, JPH1, JPH2, JTB, JUP, KALRN, KAT5, KAT7, KBTBD13, KCND3, KCNH2, KCNIP2, KCNJ16, KCNJ8, KCNMB2, KCNQ1, KCNT1, KCP, KCTD14, KCTD8, KGD4, KHDC1, KIAA0319L, KIF19, KIF1A, KIF1C, KIF25, KIRREL2, KLF15, KLHDC2, KLHDC3, KLHDC9, KLHL21, KLHL30, KLHL31, KLHL34, KLHL38, KLHL41, KNSTRN, KREMEN1, KRT27, KY, L2HGDH, LACTB2, LAD1, LAMTOR1, LAMTOR5, LAPTM4B, LARGE1, LARGE2, LARP4B, LARS2, LBH, LCMT1, LCN15, LDAF1, LDB3, LDHD, LGI3, LGR6, LIAS, LIMS2, LIN7B, LMO1, LMOD2, LMTK2, LONP1, LPCAT4, LPL, LRP4, LRRC14B, LRRC2, LRRC20, LRRC36, LRRC39, LRRC4, LRRC47, LRRC49, LRRC4B, LRRFIP2, LRSAM1, LSM10, LSM7, LSMEM2, LYNX1, LYRM1, LYRM9, LYSMD1, LZTS3, MACROD1, MACROH2A2, MAD2L1BP, MAIP1, MALRD1, MALSU1, MAP1LC3A, MAP4K2, MAP6D1, MAP7D1, MAPK4, MAPKAPK2, MAPKAPK3, MAPRE3, MAPT, MARCHF3, MAST2, MB, MBD3, MCAT, MCCC1, MCCC2, MCF2L, MCRIP2, MCUR1, MDH1, MDH2, ME2, ME3, MECR, MED9, METAP1D, METTL22, MFF, MFN2, MFRP, MGARP, MGAT5B, MGLL, MGST2, MGST3, MIB2, MIEF2, MIGA2, MIMS1, MINDY4, MIPEP, MIX23, MKNK2, MLF1, MLIP, MLST8, MLX, MMACHC, MMEL1, MMP27, MOAP1, MOCS1, MPC1, MPC2, MPI, MPP2, MPST, MREG, MROH7, MRPL11, MRPL15, MRPL20, MRPL21, MRPL22, MRPL23, MRPL24, MRPL32, MRPL33, MRPL34, MRPL35, MRPL36, MRPL37, MRPL38, MRPL39, MRPL4, MRPL40, MRPL41, MRPL43, MRPL44, MRPL45, MRPL46, MRPL48, MRPL51, MRPL52, MRPL53, MRPL54, MRPL58, MRPS11, MRPS12, MRPS14, MRPS15, MRPS16, MRPS17, MRPS18A, MRPS18B, MRPS2, MRPS21, MRPS22, MRPS23, MRPS25, MRPS27, MRPS28, MRPS31, MRPS33, MRPS34, MRPS35, MRPS5, MRPS7, MRPS9, MRRF, MRS2, MSRB1, MSRB2, MT1X, MTCH2, MTCP1, MTFR1L, MTHFS, MTMR14, MTO1, MTUS1, MTUS2, MTX2, MXI1, MYADML2, MYBPC3, MYH14, MYH6, MYH7B, MYL12B, MYL3, MYL6B, MYL7, MYLK4, MYO16, MYO18A, MYO18B, MYOM1, MYOM2, MYOM3, MYORG, MYOZ2, MYPN, MYPOP, MYZAP, MZT2B, NAA10, NACAD, NALF2, NAPRT, NARF, NARS2, NAXE, NCEH1, NDNF, NDOR1, NDRG2, NDRG4, NDUFA1, NDUFA10, NDUFA11, NDUFA12, NDUFA13, NDUFA2, NDUFA5, NDUFA6, NDUFA8, NDUFA9, NDUFAB1, NDUFAF1, NDUFAF3, NDUFAF5, NDUFAF6, NDUFAF8, NDUFB1, NDUFB10, NDUFB11, NDUFB2, NDUFB4, NDUFB5, NDUFB7, NDUFB8, NDUFB9, NDUFS1, NDUFS2, NDUFS3, NDUFS4, NDUFS6, NDUFS7, NDUFS8, NDUFV1, NDUFV2, NDUFV3, NEBL, NECAB2, NEDD4L, NENF, NETO2, NEURL1, NEURL2, NFE2L1, NFIL3, NFS1, NFU1, NFYC, NHERF2, NHLRC1, NIF3L1, NIM1K, NIPSNAP2, NIT2, NKIRAS1, NKPD1, NKX2-5, NLRX1, NMB, NME1, NMNAT2, NMRK2, NMUR1, NNT, NOAZFP, NOL3, NOL7, NOP16, NOS2, NOS3, NOSTRIN, NOTCH4, NOX3, NPR1, NQO1, NQO2, NR0B2, NR1D1, NR3C2, NRAP, NRN1, NRTN, NSG1, NSMCE1, NT5C, NT5C1A, NT5M, NTAN1, NTAQ1, NTPCR, NUBP1, NUBPL, NUDT13, NUDT14, NUDT16, NUDT2, NUDT6, NUDT7, NUDT8, NUP37, OAZ2, OBSCN, OCIAD2, OGDH, OGFOD2, OPA3, OPN4, OSBP2, OSBPL6, OSGIN1, OTOF, OTUB1, OXA1L, OXCT1, OXLD1, OXSM, P2RX3, P2RY2, PABPC4, PACRG, PACSIN3, PAIP2B, PAK6, PALM, PANK1, PANK4, PAQR5, PAQR9, PARK7, PARL, PARM1, PARVB, PASK, PATJ, PCBD1, PCBP2, PCCA, PCCB, PCGF1, PCMT1, PCYT2, PDCD2L, PDE1C, PDE9A, PDHA1, PDHB, PDHX, PDIA2, PDK2, PDK3, PDLIM5, PDPN, PDSS1, PDSS2, PDZD2, PEBP1, PEBP4, PEF1, PELI3, PER3, PERM1, PERP, PET100, PEX11A, PEX7, PFDN1, PFDN5, PFDN6, PFKFB2, PFKM, PFKP, PGAM2, PGAP4, PGBD5, PGK1, PGP, PGPEP1L, PHACTR1, PHACTR3, PHB1, PHB2, PHKA1, PHKA2, PHKG1, PHKG2, PHOSPHO1, PHPT1, PHYH, PHYHD1, PICK1, PIM3, PIN1, PIN4, PINK1, PIP5K1B, PIPOX, PIR, PITHD1, PITPNM1, PITPNM2, PITRM1, PKD2L2, PKIG, PKM, PKP2, PLA2G2F, PLA2G5, PLAAT1, PLAAT3, PLBD1, PLCD3, PLD1, PLEKHB1, PLEKHG7, PLEKHH1, PLEKHJ1, PLGRKT, PLIN5, PLK5, PLPP7, PLXDC1, PLXNB1, PLXNB3, PM20D1, PMPCA, PMPCB, PNCK, PNMA3, PNPLA2, PODXL, POLD2, POLDIP2, POLR2F, POLR2I, POLR3K, POP5, POPDC1, POPDC2, POPDC3, POR, PPA2, PPARA, PPARGC1B, PPDPF, PPFIA4, PPIF, PPIH, PPM1K, PPP1R13B, PPP1R13L, PPP1R14C, PPP1R1A, PPP1R1C, PPP1R3B, PPP1R3F, PPP1R7, PPP2R3A, PPP5C, PPTC7, PRDX2, PRDX3, PRDX5, PRDX6, PREP, PRKACA, PRKAG1, PRKAG2, PRKAR1B, PRMT1, PRMT7, PROB1, PRODH, PROM2, PRPF40B, PRPH, PRRG3, PRSS22, PRSS55, PRSS56, PRXL2A, PSEN2, PSMA1, PSMA6, PSMB6, PSMC3, PSMC5, PSMD4, PSMG4, PSTK, PSTPIP2, PTCD2, PTCD3, PTDSS1, PTER, PTGDS, PTGES2, PTGR3, PTP4A3, PTPA, PTPN3, PTPRM, PTRH1, PTS, PUF60, PXDNL, PXMP2, PYGM, QDPR, QPCTL, QPRT, QRSL1, QTGAL, RAB17, RAB20, RAB26, RAB33A, RAB3D, RAB42, RABL3, RAD21L1, RAD23A, RAMP1, RAMP3, RANGRF, RAP1GAP2, RAPGEF3, RAPGEFL1, RASGRP2, RASIP1, RASL10B, RASSF4, RAVER2, RBBP7, RBFA, RBFOX1, RBKS, RBM20, RBM24, RBM38, RBPMS2, RCC1L, RCCD1, RCL1, RCOR2, RD3L, RET, RETREG1, RETSAT, RFLNB, RGCC, RGN, RHOD, RIBC1, RIC3, RILP, RILPL1, RIMKLA, RIPK4, RIPOR3, RMDN1, RNASE1, RNASEH1, RNASEH2C, RNF10, RNF183, RNF207, RNF208, RNF43, RNF5, RNLS, ROBO4, ROGDI, RORC, RPAIN, RPL12, RPL37A, RPL3L, RPP25L, RPS2, RPS28, RPS6KA2, RRAD, RRAGB, RRAGD, RTL8B, RTN4IP1, RXRG, RYR2, S100A9, S1PR1, SACK1F, SAMM50, SARS2, SAT2, SBK1, SBK2, SBK3, SCAND1, SCHIP1, SCLY, SCN2A, SCN5A, SCNN1B, SCTR, SDC4, SDHA, SDHAF1, SDHAF2, SDHAF3, SDHB, SDHD, SDR39U1, SDR42E1, SDSL, SELENOO, SEMA3G, SEMA6C, SERPINA5, SERPINB6, SESN1, SETD6, SETD9, SFXN4, SGCA, SGCG, SGSM1, SGTA, SH2D3C, SH3BGR, SH3GL2, SH3KBP1, SH3RF2, SHC2, SHF, SHISA4, SHISA7, SIAE, SIRT2, SIRT3, SIRT4, SIRT5, SLC10A4, SLC10A6, SLC12A7, SLC16A1, SLC16A11, SLC16A7, SLC19A2, SLC1A1, SLC20A2, SLC25A10, SLC25A11, SLC25A12, SLC25A18, SLC25A20, SLC25A23, SLC25A26, SLC25A3, SLC25A30, SLC25A34, SLC25A4, SLC25A42, SLC26A9, SLC27A1, SLC27A6, SLC29A2, SLC2A12, SLC2A4, SLC2A4RG, SLC2A5, SLC30A2, SLC30A3, SLC33A2, SLC35F1, SLC37A4, SLC38A3, SLC41A1, SLC4A3, SLC5A10, SLC6A11, SLC6A16, SLC6A8, SLIRP, SMARCD3, SMDT1, SMIM11, SMIM29, SMPX, SMS, SMYD1, SMYD2, SNAPC5, SNF8, SNRPC, SNRPN, SNTA1, SNU13, SNX22, SOD1, SOD2, SORBS1, SOX18, SPAAR, SPACA5, SPACA9, SPAG7, SPATA17, SPATA20, SPATA24, SPATA25, SPCS1, SPG7, SPOCK2, SPOCK3, SPRYD4, SPRYD7, SPTB, SPTBN4, SQSTM1, SRA1, SRARP, SRD5A3, SRL, SRPK3, SSBP1, SSU72, ST3GAL3, ST6GALNAC2, ST8SIA5, STARD10, STARD3, STARD7, STAU2, STK11, STN1, STOML2, STRADA, STRADB, STRIP2, STUB1, STX8, STXBP6, STYXL1, SUCLA2, SUCLG1, SUCLG2, SULT1C4, SULT4A1, SUPV3L1, SURF1, SURF2, SWSAP1, SYCE3, SYN1, SYN2, SYNGR1, SYNGR2, SYNJ2BP, SYNPO2L, SYPL2, SYT13, SYT7, TACC2, TAF10, TAFA5, TANGO2, TARS2, TARS3, TATDN3, TBC1D31, TBC1D7, TBC1D8, TBX3, TBX5, TCEA3, TCF15, TCP11L2, TDRD1, TDRD12, TEAD2, TEF, TEK, TEKT1, TEKT3, TEKT4, TENT5B, TESC, THAP4, THEM4, THEM6, THRA, THSD4, TIMM10, TIMM17A, TIMM17B, TIMM21, TIMM23, TIMM44, TIMM50, TIMM8B, TIMMDC1, TIMP4, TKTL1, TLCD5, TLE2, TLL2, TLN2, TLR9, TM7SF2, TMC7, TMED1, TMEM126A, TMEM134, TMEM141, TMEM143, TMEM147, TMEM14C, TMEM150C, TMEM161A, TMEM163, TMEM177, TMEM182, TMEM186, TMEM203, TMEM205, TMEM215, TMEM219, TMEM222, TMEM223, TMEM256, TMEM38A, TMEM53, TMEM54, TMEM69, TMEM71, TMEM74B, TMEM80, TMEM88, TMLHE, TMOD1, TMT1B, TNFSF10, TNNC1, TNNT1, TOM1L2, TOMM22, TOMM40, TOMM40L, TOR4A, TP53INP2, TPI1, TPM1, TPMT, TRAK1, TRAP1, TRAPPC5, TRH, TRIM54, TRIM63, TRIM7, TRIML2, TRMT2B, TRMT9B, TRMU, TRPM4, TRPT1, TRUB2, TSC22D4, TSPAN12, TSPAN8, TSPOAP1, TSR3, TST, TTLL10, TTYH2, TUBA4A, TUBA8, TUBG1, TUFM, TUT1, TXN2, TXNIP, TXNL4A, TXNRD2, UBAC1, UBE2B, UBE2D1, UBE2M, UBE2QL1, UBE3B, UBE3D, UBL5, UBL7, UBXN1, UBXN11, UBXN6, UCP2, UFSP2, UGT8, UNC13D, UNC45B, UNC5A, UNG, UQCC1, UQCC2, UQCC5, UQCRC1, UQCRC2, UQCRQ, URGCP, UROD, UROS, USF2, USHBP1, USP13, USP2, USP28, USP4, USP54, UXT, VAMP2, VDAC1, VDAC2, VDAC3, VEGFA, VIPR2, VLDLR, VMA12, VSIR, VWA7, VWC2, VXN, WARS2, WASHC3, WBP2, WDR45, WDR62, WDR74, WDR77, WDTC1, WEE1, WFS1, WNK2, WNT11, WNT3, WSCD1, XDH, XIRP1, XTBD1, YAE1, YBEY, YBX1, YBX3, YDJC, YJU2B, YWHAE, ZBTB16, ZBTB42, ZC2HC1C, ZC3HC1, ZCWPW1, ZMAT4, ZNF219, ZNF274, ZNF32, ZNF358, ZNF366, ZNF511, ZNF541, ZNF593, ZNF629, ZNF747, ZNF772, ZNF774, ZNF784, ZNF883, ZNHIT1, ZNRF1, ZSCAN18, ZSCAN5A, ZSWIM7
